Paper: PMC10548679
Source: Rummagene, which extracts columns of genes from supplementary tables. Genes are given as human symbols even where the study used another organism, and not in the table's order.

Column: 40104_2023_Article_925.nxml--Tissue
Caption: tissue, i.e., jejunum (Fig. 8A) and ileum (Fig. 8B). Where for jejunum PC1 explained **10**  Differentially expressed genes in intestinal mucosa on d 23 when comparing treatments in study 2aHHL vs. LLLARPP21C3HOMEZIYDFAULOC110255328CPNE1FATE1RENBP
Genes (20): BPIFB2 C3 CD59 CDC42BPA FATE1 GPX2 HEXB HGSNAT HNRNPH3 HOMEZ IFIT2 LBP NLRP2 PWWP3B REG3G RENBP SMAD1 SNAI2 TFF1 TP53BP1

Column: 40104_2023_Article_925.nxml--Contrast
Genes (8): ARPP21 C3 CPNE1 FATE1 FAU HOMEZ IYD RENBP
